Paper: PMC9653443
Source: Rummagene, which extracts columns of genes from supplementary tables. Genes are given as human symbols even where the study used another organism, and not in the table's order.

Column: 41420_2022_1243_MOESM10_ESM.docx-0-Gene_Name
Caption: measured and normalized to β-actin, and the primers used are listed in Supplemental Table **S1**  Supplementary Tables
Genes (9): THBS2 TNC IGFBP3 ITGB8 ITGA6 CDH1 ITGA1 WNT5A ITGB2
